Paper: PMC10261774
Gene lists read by software from the paper's tables and supplementary files (Rummagene). Names were converted to human gene symbols, whatever the organism studied; row order is not kept.

Column: FSN3-11-3141.nxml--Symbol
Caption: medicines to improve liver health by regulating glucose and lipid metabolisms (Lim et al., 201**3**)  Top 10 high‐degree genes in the PPI networkIL1BIL6PTGS2VEGFACCL2HIF1AEGFMMP9MYCHMOX1
Genes (10): MYC, PTGS2, CCL2, EGF, IL1B, HMOX1, IL6, MMP9, VEGFA, HIF1A
